Gene lists read by software from the paper's tables and supplementary files (Rummagene). Names were converted to human gene symbols, whatever the organism studied; row order is not kept.

Genes (21): CSF1, FLT3LG, IFNG, IL10, IL13, IL15, IL17A, IL17C, IL17F, IL18, IL2, IL27, IL4, IL6, IL7, LTA, OSM, TNF, TNFSF10, TNFSF12, TSLP
Column: 12020_2026_4788_MOESM1_ESM.docx-0-Abbreviation

Paper: PMC13619796
